Paper: PMC8886230
Gene lists read by software from the paper's tables and supplementary files (Rummagene). Names were converted to human gene symbols, whatever the organism studied; row order is not kept.

Column: Table2.XLSX-Sheet1-gene; Table6.XLSX-TCGA_and_GTEx-id
Caption: Click here for additional data file
Genes (25): AKR1C1 AKR1C2 ANGPTL7 ATP6V1G2 AURKA CDKN2A DUSP1 FANCD2 GDF15 HAMP HBA1 HELLS IFNG MIOX MYB NGB NOX1 NOX4 PLIN4 PRKAA2 PSAT1 RRM2 SLC1A5 TFRC TRIB3

Column: Table7.XLSX-Sheet1-Data2
Caption: Click here for additional data file
Genes (56): ACO1 ACSL3 ACSL4 ACVR1B AGPAT3 AKR1C3 BECN1 BID CAPG CAV1 CDKN2A DDIT4 DRD4 EMC2 FBXW7 FH FTH1 GABARAPL2 GABPB1 GCLC GLS2 GPX4 HAMP HIC1 HNF4A HRAS IDH1 IREB2 KRAS LPCAT3 MAP1LC3A MAPK1 MAPK8 MAPK9 MIOX MT1G MTOR NCF2 NFE2L2 NNMT NOX4 NOX5 NQO1 OTUB1 PANX1 PRDX1 RELA RIPK1 SCP2 SLC2A1 SLC2A8 SLC3A2 SLC7A5 SNX4 TRIB3 WIPI1

Column: Table4.XLSX-cor-240P_1944L-mRNA
Caption: Click here for additional data file
Genes (191): ACO1 ACSF2 ACSL3 ACSL4 ACVR1B AGPAT3 AKR1C1 AKR1C2 AKR1C3 ALB ALOX12 ALOX12B ALOX15 ALOX15B ALOX5 ANGPTL7 ANO6 ARRDC3 ATG16L1 ATG3 ATG4D ATG5 ATG7 ATM ATP5MC3 AURKA BACH1 BAP1 BECN1 BID BMAL1 BNIP3 BRD4 CA9 CAPG CAV1 CD44 CDKN1A CDKN2A CDO1 CEBPG CHAC1 CHMP6 CISD2 CS CXCL2 CYBB DDIT3 DDIT4 DPP4 DRD4 DUOX1 DUSP1 EGFR EGLN2 EIF2AK4 EIF2S1 ELAVL1 EMC2 ENPP2 EPAS1 FADS2 FANCD2 FBXW7 FH FTH1 FTL G6PD GABARAPL1 GABARAPL2 GABPB1 GCH1 GCLC GOT1 GPT2 GPX2 HELLS HIC1 HIF1A HILPDA HMGB1 HMOX1 HNF4A HRAS HSD17B11 HSF1 HSPA5 HSPB1 IDH1 IFNG IL33 IL6 IREB2 ISCU JDP2 KEAP1 KLHL24 KRAS LAMP2 LONP1 LPCAT3 MAFG MAP1LC3A MAPK1 MAPK3 MAPK8 MIOX MTDH MTOR MUC1 MYB NCF2 NCOA4 NF2 NFE2L2 NFS1 NNMT NOS2 NOX1 NOX4 NRAS OTUB1 OXSR1 PCK2 PEBP1 PGD PHKG2 PIK3CA PLIN2 PLIN4 PML PRDX1 PRDX6 PRKAA1 PRKAA2 PROM2 PSAT1 PTGS2 RELA RGS4 RPL8 RRM2 SAT1 SCD SCP2 SELENOS SETD1B SIRT1 SLC1A4 SLC1A5 SLC2A1 SLC2A12 SLC2A3 SLC2A6 SLC2A8 SLC38A1 SLC3A2 SLC7A5 SNX4 SOCS1 SP1 SQSTM1 SRXN1 STAT3 STEAP3 STMN1 TF TFAP2C TFR2 TFRC TGFBR1 TLR4 TMBIM4 TNFAIP3 TP63 TRIB3 TSC22D3 TUBE1 TXNIP TXNRD1 ULK1 ULK2 VEGFA VLDLR WIPI1 WIPI2 YWHAE YY1AP1 ZEB1 ZFP69B ZNF419

Column: Table5.XLSX-Sheet1-target_ferroptosis-related_Mrna
Caption: Click here for additional data file
Genes (26): ABCC1 AGPAT3 ANO6 ARRDC3 ATM EIF2S1 HNF4A JUN LAMP2 MAPK1 NOX3 OXSR1 PANX1 PGD PIK3CA PSAT1 PTGS2 SESN2 SQSTM1 STAT3 TFRC ULK1 ULK2 VEGFA VLDLR ZEB1
